Gene lists read by software from the paper's tables and supplementary files (Rummagene). Names were converted to human gene symbols, whatever the organism studied; row order is not kept.

Genes (98): C18orf54 SMC2 HMGCS2 KRT14 RDH10 PCDHB2 IVL GATA2 S100A8 CHST2 HOXB3 CCL18 IGSF9 TNNI2 PJA1 EDN3 CRYAB SPTSSB GPC2 DSG3 SPRR2G PIR NUTM1 SPINK1 ISL1 NPY1R IRS1 BHLHE41 DSC2 MLLT3 MCAM MIPOL1 MTMR10 LPAR6 SOCS2 ADTRP SPRR2A MFAP2 DLGAP1 WNT10A SNCG SPINK7 FGG ID4 HSPB2 MEX3A DLK1 HS3ST3B1 NYNRIN SPINK6 PRKAR1B PPARG NTS TUBB THEM6 MUC19 NFATC4 BOP1 NPR3 SLC38A5 BNC2 RCBTB2 NME4 LY6D FBP2 TMA16 SPRR1B GPNMB CRABP2 TMPRSS11E PPP1R1B ZNF532 EFNB1 MTTP BRSK1 SPP1 PRSS21 TEAD2 H1-5 BCL11A FAM234B HOXB6 P2RY1 SYT8 PODXL2 RTL1 COL12A1 AADAT THSD4 SPRR2F SBK1 B4GALNT4 H2AZ1 KRT75 GADD45G SPINK5 CYB5A LORICRIN
Column: HED-48-E1-s002.xlsx-Sheet_1-Unnamed_1

Genes (97): MUC19 SPTSSB HOXB6 B4GALNT4 MCAM GADD45G SPRR2F SMC2 BCL11A MEX3A WNT10A HS3ST3B1 SBK1 SPINK6 RCBTB2 GPNMB HSPB2 PODXL2 H2AZ1 PPP1R1B NME4 THEM6 PJA1 TMPRSS11E COL12A1 SLC38A5 PRKAR1B RTL1 IGSF9 GATA2 NYNRIN KRT75 IVL FGG DLGAP1 RDH10 EFNB1 ZNF532 NUTM1 C18orf54 CRABP2 P2RY1 PCDHB2 EDN3 ID4 CHST2 BNC2 NFATC4 TEAD2 CRYAB TUBB MTMR10 ISL1 S100A8 SPRR2G MIPOL1 DSC2 FBP2 HOXB3 BRSK1 IRS1 PRSS21 CCL18 NPY1R H1-5 PPARG LPAR6 DSG3 MLLT3 SPINK1 DLK1 ADTRP NPR3 AADAT FAM234B MTTP LY6D SPP1 THSD4 CYB5A SOCS2 TMA16 GPC2 MFAP2 BOP1 HMGCS2 NTS SPRR1B BHLHE41 SPINK7 SPINK5 SPRR2A PIR SYT8 TNNI2 KRT14 SNCG
Column: HED-48-E1-s002.xlsx-Sheet_1-NC_1

Genes (97): COXFA4L2 S100A8 HOXB2 CHI3L1 NTS CSPG4 HOXB4 RBBP8 CA9 EPHA7 LURAP1L PRDM1 DAPP1 NUTM1 SPRR1B PI3 PRKAR1B CERCAM ALDOC SLC7A11 CXCL8 KRT16 FBXO8 CEP44 H1-5 FGF11 ITM2A NRN1 NUDCD1 COL17A1 AHNAK2 RNF152 GPR174 RASSF9 AFAP1L2 ID4 SPINK6 PRSS21 C1QTNF12 HOXB8 HYAL1 HOXC4 HOXC6 SHMT2 NSG1 DKK1 NECTIN3 SEMA3A PGAM1 HDAC9 MTTP TCF7L2 PITX2 KRT6B FBXO2 HOXC8 HOXC10 NRBP2 ITPRID2 LY6D RHCG KRT14 PDE4B DNM1 IDO1 KRT6A S100A9 HOXB9 SIGMAR1 PIK3C2G PAPPA TRPC6 HK2 LAD1 S100A14 PTPRD PLP2 CXCL3 IFIT2 NRG1 CKB BNC2 THRB HOXB6 HOXB3 BAIAP2L2 SPINK5 GJA1 CDH24 CA2 SPP1 JAG1 CXCL6 FSCN1 FABP5 TSLP HOXC9
Column: HED-48-E1-s002.xlsx-Sheet_1-Unnamed_5; HED-48-E1-s002.xlsx-Sheet_1-NC_2

Genes (97): PRAC1 HOXA5 HOXB6 DNM3 ZC3H8 ATP6V1G3 KIF23 PYCR1 ASPM HOXC9 TPX2 CDC45 HOXA1 FANCL TROAP BNC2 SPC25 C1QTNF12 AURKB MMP12 CDKAL1 ZBTB18 KIFC1 NUDT12 SOCS2 MPPED1 ALB FOLH1 CPNE7 PRC1 HOXC6 NRN1 HOXA9 HOXB3 AFP SPC24 SLC6A15 HOXB7 DLGAP1 HOXB4 FST CALML3 HOXC10 TICRR UHRF1 TRIP13 STMN1 LHX9 DSG1 CXCL3 AKT3 HOXC11 LIN28B SLC38A5 AKR1C2 KRT14 SKAP2 PPBP CGREF1 HOXC4 HOXB8 NUTM1 NEMP2 STMN2 HORMAD1 MYBL2 VRK2 HOXB2 DLGAP5 PKMYT1 PRSS21 CLDN16 MMP27 MIPOL1 HOXA3 DMRT1 ADGRF4 HOXB9 NPPC NDC80 NTS DSC1 HOXA10 SLC25A21 HMMR ALX1 MMP3 HOXC8 NKX2-8 OPN5 P3H2 FGF2 RIMS2 DSG3 MACIR H2BC15 HOXB5
Column: HED-48-E1-s002.xlsx-Sheet_1-Unnamed_9; HED-48-E1-s002.xlsx-Sheet_1-NC_3

Paper: PMC12703572
